Paper: PMC10785768
Gene lists read by software from the paper's tables and supplementary files (Rummagene). Names were converted to human gene symbols, whatever the organism studied; row order is not kept.

Column: crc-22-0464-s04.xlsx-Supplementary_Table_S4-Supplementary_Table_S4_This_file_contains_a_list_of_the_common_top_significant_survival_associated_genes_in_both_Black_AA_and_White_cohorts
Caption: and White cohorts. All gene sets are found in the Supplementary Tables S3 and **S4**  This file contains a list of the common top significant survival associated genes in both Black/AA and White cohorts  Click here for additional data file
Genes (89): PGF, VANGL1, TGFBR1, IL1B, CDC42, MAPK12, MAPK10, YWHAQ, CHD8, DAAM2, SERPINF1, DLL3, NFATC4, TGFB2, SUMO1, TGFB3, TAB2, MRAS, CACNA1H, CDKN2A, CCNE1, LAMB4, SFRP2, SFRP4, CHRM2, GADD45B, PAK1, MAPT, MEF2A, BIRC5, DAG1, ITGA7, IL7, TAB1, MAPKAPK5, CDC45, AKT3, CDC37, THBS3, FGF2, PKN2, CDC23, FGF13, DTX3, PPP2CA, FGF14, BUB1, NOTCH3, APAF1, MAPK9, DTX1, GYS1, HGF, AKT1, THBS2, IFNAR1, CDC20, NUMBL, ORC1, MAP3K12, CACNA1C, FGF5, PPM1D, CCND3, HSP90B1, CACNG4, WNT10B, NOTCH4, TCF7L1, BCR, HES1, SRF, FGFR3, RHEB, FZD6, DDIT3, GNB1, CACNA2D4, MTOR, PRICKLE1, CACNB1, MAD1L1, HSPA1L, RELA, DVL3, MAPKAPK3, NTF4, CASP6, MAPK1

Column: crc-22-0464-s05.xlsx-Supplementary_Table_S5-Supplementary_Table_S5_This_file_contains_the_results_to_the_differential_gene_expression_analysis_and_shows_the_list_of_all_genes_analysed
Caption: cohorts. A full list of the differentially expressed genes (DEG) is found in the **Supplementary Table S5**  This file contains the results to the differential gene expression analysis, and shows the list of all genes analysed  Click here for additional data file
Genes (17): JAG2, HSPA6, RBX1, CACNB3, RPS6KA4, LAMTOR5, LRP5, ATM, SNW1, CASP9, SMURF1, IRF1, TNC, IRF5, DKK1, CAMK2A, IBSP

Column: crc-22-0464-s05.xlsx-Supplementary_Table_S5-Unnamed_1
Genes (39): EIF4EBP1, PTPRR, HSP90AA1, HSPB1, MAPK8IP3, ORC2, TAOK2, APC, TAOK1, PLCB3, ARRB2, DTX3L, MAPK8IP2, TSC1, IL2RG, TNFSF10, MTCP1, FGF17, DKK4, ANAPC2, NFKBIE, COMP, PPP2R2B, CIRSR, NR4A1, FASLG, TCL1A, ANAPC4, PLA2G4C, CASP2, IGFBP3, LAMTOR3, RHOA, CITED1, TSC2, CSF1, FGF9, FOXH1, KLF6

Column: crc-22-0464-s05.xlsx-Supplementary_Table_S5-Unnamed_2
Genes (38): GNG3, KRAS, THBS4, PTTG1, DUSP2, STK3, GNB5, TRAF1, FZD1, ITGA6, DUSP9, ROCK2, NFATC3, EFNA1, MLST8, GADD45G, PDGFA, LPAR1, DTX4, RPS6KB1, CACNA1B, BRCA1, MMP1, IGF2, PPP2R1B, ITGB5, KAT2A, SGK2, VTN, BRAF, LRRK2, SPTBN1, FGF3, CREB5, ANAPC1, MAP4K2, RAC1, ROR1

Column: crc-22-0464-s05.xlsx-Supplementary_Table_S5-Unnamed_3
Genes (39): BCR, FGF5, SERPINF1, LAMB4, MAPK10, CDC42, MAPK1, TAB1, NTF4, MTOR, FGF2, NFATC4, GYS1, MAPK9, AKT1, ZFYVE9, IL7, TGFB1I1, ZEB1, MEF2A, PKN2, ITGA7, FZD6, CHRM2, PRKAR2A, RHEB, SFRP2, WNT10B, TCF7L1, CHD8, SUMO1, CDKN2A, SHC1, PPM1D, DAAM2, IFNAR1, SNIP1, HGF, DVL3

Column: crc-22-0464-s05.xlsx-Supplementary_Table_S5-Unnamed_4
Genes (39): CCND3, DDIT3, THBS3, CACNA1H, CDC45, MAP3K12, BIRC5, MRAS, BUB1, MAPK12, FGFR3, DAG1, FGF13, TGFBR1, CCNE1, SRF, CACNA1C, CASP6, PPP2CA, HES1, MAPKAPK3, THBS2, PGF, GADD45B, CDC20, DTX3, AKT3, PAK1, MAD1L1, YWHAQ, CDC23, NOTCH3, CACNB1, MAPKAPK5, RELA, NOTCH4, HSPA1L, ORC1, MAPT

Column: crc-22-0464-s05.xlsx-Supplementary_Table_S5-Unnamed_6
Genes (14): FGF14, CACNA2D4, CACNG4, GNB1, CDC37, TAB2, HSP90B1, TGFB2, PRICKLE1, TGFB3, VANGL1, IL1B, SFRP4, APAF1

Column: crc-22-0464-s05.xlsx-results_DE_White_vs_Black-Genes
Genes (893): TGFA, IKBKB, ARRB2, FLNB, ITGA10, BUB1, SFRP4, ANAPC13, NF1, HSP90AA1, PLA2G4D, RBL2, MAP3K8, ECSIT, BBC3, MAP2K2, PSEN1, SPTBN1, ATF3, IRS1, NCOR2, TCF7L1, CDKN2D, IGF1, BIRC2, ROCK2, WNT3, HGS, CACNA2D1, CREBBP, CHRM1, TRAF6, CDKN2C, TCL1B, NFATC2, THBS2, MYB, HGF, LAMTOR5, CACNA2D3, EIF4E, RFNG, DTX3, MAP2K7, VTN, FZD2, HDAC2, MAPK9, PTCRA, COL6A2, PPP2R1B, TNR, CSF1R, PPM1D, JAK3, DUSP3, MAPK8IP1, CACNB3, LAMA4, IBSP, IFNA8, WNT10B, CD14, CSF3R, DUSP4, BRAF, ANGPT4, HSPA1A, MAPK8IP2, TGFBR3, PPP3R1, GNG4, PML, ZFYVE16, KAT2A, YWHAZ, CACNG5, PLA2G4F, CACNA1C, CYCS, PRKDC, ITGA9, LAMA2, TFDP1, SP1, MAPK3, DVL2, FOSB, DFFB, FRAT1, CUL1, ESPL1, ROR1, CACNB4, LPAR3, PJA1, IL7R, DAB2, GADD45B, RAPGEF2, CDC6, TNXB, E2F3, ITGA5, MAP3K2, NUMB, SOS1, ITGA2, DLL3, FGF1, MAML3, IRF4, COL2A1, FZD4, RAC3, NFKB1, DVL3, DUSP7, CSNK1E, G6PC1, WNT7A, CACNG8, GH1, FLT4, SCAF11, SKIL, ITGA8, WNT1, PIK3R6, DAAM1, PIK3CA, MTOR, MFAP1, BAX, ITGA3, SOST, HSPB1, RPS6KA5, RPS6KA4, CASP3, MCM6, PAK2, EID2, CDC25B, PDGFRA, ITGB7, VEGFD, ITGA1, PRKACG, EFNA4, FGF5, AKT1, NGF, PIK3CG, RRAGA, COL6A3, FGF8, PPP2R5C, NFKBIB, NFATC4, COL1A1, IFNAR2, SPP1, PDGFC, WNT5A, PLA2G4E, MAX, MAPT, RELB, MAP2K6, SRF, F2R, MCL1, COL6A6, G6PC2, LAMA1, CXXC4, GNG12, MYC, CHAD, GH2, FRAT2, TNFRSF1B, RASGRF1, INS, GNG13, CACNA1I, IL6R, FZD5, MAP3K13, DBF4, INSR, DAXX, RIPK1, ITGA6, ELK4, GHR, GNGT2, PPP2R5E, MAP4K3, AKT3, NTRK1, PSEN2, GNG5, CASP1, CDC16, PRKCG, CASP10, LAMTOR3, VEGFB, LPAR5, CSNK1A1, SMAD7, MAP3K11, LAMTOR4, CACNG4, FLT3LG, PPP2R2D, MAPK14, FZD8, ZEB2, PPP2CA, DLL4, DKK1, DUSP1, TSC2, NUMBL, PRICKLE1, PRKAA2, RAC1, CDC45, ITGB3, CACNG3, NFKBIA, TGFB2, NFKB2, PCK2, EEF2K, IRF2, MKNK2, CCNH, GNGT1, IL2RB, ANGPT2, PARD6A, IL2, FGF19, LAMB4, PRKACB, DUSP16, RASGRP4, PLA2G4C, FGF10, EFNA2, BAD, OSM, PRKACA, AKT1S1, COPS5, FGFR4, PPP3CA, EIF4EBP1, MFNG, CDKN2A, MAP3K1, MCM2, IL3RA, RRAGD, MCM7, CACNA1G, TNFRSF1A, DDIT3, CACNA1B, CACNB1, CDC7, TP73, CCND1, IRF5, GNG2, COL9A2, LRRK2, FZD9, TRAF1, SGK2, IL1A, DUSP6, NKD2, CRKL, CASP2, IRF1, ELK1, IL2RA, ITGA4, FLT3, LAMB2, MMP1, GNG10, CASP6, ORC2, HSPA1B, DAG1, PLCB2, SIK1, CCND2, SIAH1, PPP2R3C, DIABLO, CACNA1H, HSPA6, LAMC2, MAP2K4, PDGFRB, CREB3L1, TNF, CCND3, CDKN1B, HRK, SMAD2, TNFRSF25, CSNK2B, VANGL1, PDK1, IFNA5, PGF, FZD3, FOSL1, YWHAG, DKK2, COL9A3, MAP3K12, LAMC3, CASP4, GNG3, ANAPC11, MAPKAPK5, DTX2, APC, IL2RG, PHLPP1, JAG1, BRCA1, IFNA14, KAT2B, HSPA2, CDC25A, GYS2, RAF1, AXIN1, CACNA2D2, CRADD, OSMR, PIK3CB, PDGFD, TGFB3, PTPN5, TLR4, E2F5, UCHL5, TNFRSF21, UBE2I, MAPKAPK3, PRKAA1, HELLS, CHUK, OTX2, G6PC3, MAP2K3, SMURF1, FZD7, LAMTOR2, SMAD4, GNB5, THBS1, THBS4, FGF2, MCM5, DUSP10, PITRM1, ORC3, RASGRP2, SYK, GNG11, NOTUM, HDAC1, FGF3, WNT5B, CSF3, RBX1, FGF21, BIRC5, IL4R, WNT4, JUND, EPO, PLCB4, COL4A5, EFNA5, APAF1, FGF13, ATM, PIK3R2, NLK, ITGB6, PPP3CC, CSNK2A2, RPS6KA3, FOXH1, IFNA2, RRAGC, MAD2L2, CTNNB1, FN1, BCL2L2, CDKN1A, CHRM2, GNB1, LRP6, GSK3B, PRLR, RASGRP3, EGF, PPP2R2C, RAP1A, ITGA11, CSH1, TAOK2, MAP3K7, IRF6, TGFBR2, BAK1, FLNA, GNA12, JUNB, SENP2, JUN, LFNG, FGF18, MAPK13, WNT16, FOXP3, RBPJL, NRAS, VEGFA, ARRB1, PPP2R1A, CDK2, FGF14, IRF3, LPAR2, PRKCD, DUSP9, WWP1, RELN, CDK4, MAP3K5, ANAPC2, CSNK2A1, HES5, PRF1, RAD21, SKI, CFLAR, TP53, CD19, BCL2L11, ITGA7, FLT1, WNT6, TLR2, VWF, NKD1, SHC1, GNG7, MAP3K14, MAPK1, MLST8, PTTG2, ZFYVE9, NFKBIE, SFRP1, FGF20, WNT2B, MKNK1, EFNA3, MAPK10, MAP4K1, STK4, E2F4, TNFSF10, MCM4, ITGB5, MEF2A, LRP5, PLCB3, YAP1, NGFR, YWHAH, ANAPC10, DTX4, COL1A2, STAG1, BID, IL1R1, ATR, PTEN, CACNA1S, LAMA3, FOXO3, FGF11, IL1B, ANAPC5, CDK6, FGF23, SMAD3, CAV1, CTBP2, COMP, BCR, TP63, MAP4K2, PPP3R2, SFRP5, CDK7, CCNB1, PLCB1, TRAP1, CHD8, TCF7, WNT7B, FAS, SUMO1, COL4A1, TEK, NTF3, ITGB4, PTTG1, CRK, EGFR, AKT2, PIK3R5, BTRC, NTRK2, CHEK1, CDC27, PCNA, RAP1B, ROR2, IL7, CACNG2, MAPK8, DUSP2, IFNA16, CACNA1E, HSP90AB1, FGFR1, ADAM17, WDTC1, MAP2K1, KRAS, TFDP2, CDK1, YWHAB, EIF4G1, HSPA8, EP300, PPP2R2A, KLF6, SRC, NFATC1, CIRSR, IFNA21, NR4A1, GNG8, ATF2, CCNB2, COL4A6, BDNF, CCNA2, RASGRP1, DUSP8, CDKN1C, CREB1, PHLPP2, E2F2, NOS3, CSNK1A1L, PTPN7, LAMTOR1, EIF4E1B, TTK, RRAGB, IFNAR1, ANAPC7, SFRP2, TCF7L2, PRKAR2A, MET, ATF6B, CDC37, IFNA17, FZD6, HSPA1L, TSC1, RBL1, PPP2R2B, CSF1, TGFB1, WNT11, CACNA1D, MAPK7, RPS6KB1, TERT, DAAM2, CCNB3, MAP3K20, CAMK2B, PPM1A, FGF9, ORC5, FZR1, PDPK1, PTK2, FGFR2, RASA2, PLK1, CER1, IL6, PRL, COL6A1, LIMK2, CREB3L4, KLF10, NOTCH3, COL9A1, PRKCA, COL4A2, FGF4, WEE1, MAP3K6, RASA1, RPS6KB2, PPM1B, RPTOR, ITCH, IGF1R, CDKN2B, PRKCB, YWHAQ, FGF6, PDGFA, PIAS1, BIRC3, SGK3, BNIP3L, TCL1A, EPOR, CCNA1, TP53BP1, PIK3AP1, CREB3L2, RASGRF2, SMC1B, IL3, DTX3L, KIT, PMAIP1, IL1R2, PPP2R3A, GNB4, TRAF2, PIK3R1, BUB3, SOS2, CCNE2, SIN3A, WNT3A, SOX17, MAPKAPK2, LPAR6, THEM4, ANAPC1, CREB5, TRAF3, CDC23, ORC6, TAOK1, MEF2C, PPP3CB, WNT2, SGK1, EIF4E2, INPP5K, SMC3, TGIF1, DCP1A, LEF1, DTX1, PPP2R5B, GYS1, ROCK1, GNB3, HSP90B1, GNB2, FGF12, GZMB, PKN2, PKN1, NUP153, CSH2, CTNNBIP1, IFNA13, PIK3CD, ZEB1, APP, FGF22, PPP2R3B, EPHA2, APH1A, CASP8, LAMB3, CSNK2A3, MTCP1, RYK, RHOA, MAD1L1, IFNA6, STK3, TAB2, WSB1, ANAPC4, CA2, NTF4, CAMK2D, ITGB1, BCAR1, IFNA4, NOTCH2, FGFR3, MMP12, FASLG, CCNE1, EIF4B, ETS1, MAPK8IP3, IGF2, DDIT4, PRICKLE2, RUNX2, RRAS, MAP3K4, CACNA2D4, PKMYT1, COL4A4, IL4, FOS, MCM3, MAPK12, PPP2R5A, TNC, NEDD9, HRAS, MDM2, GRB2, CREB3L3, HIPK2, RBPJ, NEDD4L, LAMA5, CAMP, LPAR1, TAB1, SFN, RNF111, IFNA1, IKBKG, RPS6, ORC4, TNN, CREB3, CITED1, THBS3, MAML1, IGFBP3, TRADD, WEE2, NFATC3, CASP7, COL6A5, ITGA2B, SLC38A9, MAP2K5, PORCN, FZD10, SKP2, INVS, STRAP, NOTCH1, PPP2R5D, MAPK11, KLF11, VEGFC, STAMBPL1, XIAP, PCK1, PIAS2, NOTCH4, SMC1A, IFNB1, CACNG7, PLA2G4A, ITGAV, CACNA1A, DLL1, ZBTB17, RAC2, CDC25C, CAMK2A, CACNA1F, ANGPT1, RELA, FLNC, LTA, SNIP1, CDC20, PAK1, NUP214, PDGFB, DVL1, BOK, PPP5C, ITGB8, PTPRR, ABL1, CTBP1, RB1, SMURF2, DKK4, JAG2, RRAS2, BCL2, HES1, RHEB, COL4A3, SERPINF1, E2F1, YWHAE, STAG2, MAP4K4, TNFRSF10B, GADD45G, WIF1, LPAR4, MRAS, CDC42, SNW1, CASP9, FGF17, CHEK2, BCL2L1, IFNA7, FGF16, TGFB1I1, PLAU, LAMC1, EFNA1, ORC1, PKN3, CAMK2G, CACNG1, GADD45A, FZD1, FADD, VANGL2, SKP1, ARAF, IRF7, APH1B, WNT10A, GPC4, TGFBR1, PIK3R3, CACNG6, LAMB1, FGF7, TAOK3, NCSTN, CACNB2, STMN1, PPP2CB, DFFA, ATF4, STK11, IFNA10

Column: crc-22-0464.nxml--Genes
Caption: Black/AA cohort and increased risk in the White cohort. These results are summarized in **Table 2**  The top two significant genes associated with overall survival across nine colorectal cancer relevant signaling pathways for both Black/AA and White cohorts from the TCGA, PanCancer Atlas dataset. A Kaplan–Meier estimate, and log-rank test were used to compute the association between patient overall survival and gene expression and report the associated HR, confidence intervals, P-value, P-adj (P-adjusted value), and SE. “Patients” indicates the number of patients for which data were available. “Significant”, indicates the number of significant genes out of the total number of genes for this pathway. The fold change and P-value cutoff used were 0.5 and 0.05, respectively. The genes in bold were found to be common top significant genes in both Black/AA and White cohorts in the associated STN (Supplementary Table S3)WNT7BTCF7L1CSNK1A1RAC1TP73ATMIGFBP3PPM1DEID2SHC1TERTNTF4BCRBRCA1NTRK1EIF4ELAMTOR5RRAGBRRAGCHSPA1LCACNA2D4TGFB2RASGRP3YWHAQCCNE1ORC1CASP6DFFAIKBKGTRAF1NOTCH3JAG2DTX1DLL1
Genes (34): BRCA1, TP73, HSPA1L, PPM1D, NTF4, CASP6, WNT7B, CSNK1A1, CCNE1, BCR, TCF7L1, JAG2, TRAF1, DTX1, DFFA, YWHAQ, ATM, RRAGB, TGFB2, SHC1, EID2, LAMTOR5, RAC1, ORC1, TERT, NOTCH3, NTRK1, IKBKG, RRAGC, DLL1, CACNA2D4, IGFBP3, EIF4E, RASGRP3
